Paper: PMC9332547
Source: Rummagene, which extracts columns of genes from supplementary tables. Genes are given as human symbols even where the study used another organism, and not in the table's order.

Column: biomedicines-10-01798.nxml--Gene
Caption: carrier was also found in other studies carried out in different ethnic groups [36,37,38,39,40] (**Table 1**)  Summary of studies on pharmacogenetics of immunosuppressantsCYP3A5ABCC2ABCB1SLCO1B1SLCO1B3CYP3A4MRP2UGT1A9UGT2B7
Genes (8): UGT1A9, UGT2B7, SLCO1B1, SLCO1B3, ABCB1, CYP3A5, CYP3A4, ABCC2
